Paper: PMC10104878 (part 28 of 99)
Source: Rummagene, which extracts columns of genes from supplementary tables. Genes are given as human symbols even where the study used another organism, and not in the table's order.

Column: 41419_2023_5788_MOESM3_ESM.txt--Unnamed_111
Caption: on five independent GBM expression datasets for all the human TFs [33] (Supplementary Table **S2**)  Supplementary Table S2
Genes (871): HSPA5 CTBP1 KCNJ11 GATA6 TANGO2 LGALS13 NETO1 ALDOB HAND2 OTOP3 GRM5 B3GNT3 HIP1 IFT81 CHI3L1 SLC22A8 DNASE1 FNDC11 ZNF518A ROBO1 CD22 PAX8 ABRAXAS1 BCL3 SYMPK TMC1 FNDC5 OTP FIRRM XPO1 GJA5 CETN1 CHCT1 PDIA5 NUP188 LRRC56 RALGPS1 HFE FGD1 CCR4 DNAJC16 POLR1D GAS1 SS18L1 ZNF154 EGF TEP1 LEPROT HES1 ZCCHC24 NCBP1 MSX2 CUX2 CNTROB PRMT8 ANKRD31 SH2D1A ALAD MAPK7 CELA1 ZNF540 SIX3 HAUS5 INHBA TBX6 ZNF285 ZNF805 ZFP3 FCHSD2 FGFBP1 MEPCE VPS13B GLS2 COMT BBS9 SFXN1 SEMA4G SCN3A CIB3 GOLGA4 TAOK3 GCM1 L3MBTL1 HMX1 EGFR USP24 KLF15 BFSP1 CLCA1 INO80D TBXA2R TCERG1 NR5A1 MRPL3 SULT4A1 OGA KLK5 GC TSKS FOXN4 BAZ2B DLGAP4 DNAJC4 ZNF704 WDR35 PICALM EVPL RANBP3L CREB3L4 UNC13C SHD ADK HOXC12 ERN1 SFT2D3 ANXA5 PLA2G10 FAM8A1 MACF1 SETD6 SIAH1 GHRH HABP4 PRPF6 COX6C CHD3 EPHB1 PRDM13 HLA-C GAS2L2 ING3 SCPEP1 H4C13 STAMBP POGK MSH2 ITGAV PRPF4 ATG2A ETAA1 SIGLEC9 GLG1 RBSN TSC2 GPR160 ZNF709 LUZP2 ZFP28 HPS4 UPK1B ACP3 DET1 IL15RA CHRNB2 BCL2L10 CIMIP4 ZNF219 ITGBL1 ANG PTPN23 EXOC4 GSTM5 SLC29A3 TROAP TRPC1 COX6B2 FAM135B ANXA13 ZNF800 MIXL1 ZNF594 COX4I1 LRRC8A GFUS KLK2 DCX BCDIN3D RTL5 SUPT6H G0S2 IFITM5 DR1 LATS1 CBLC SMO NOL8 DCST1 ZNF146 TMEM37 BORCS6 SHISAL2A ALDH18A1 CRTAP RDH14 RINT1 SEC23B CRACR2B BMPR1A INSRR PAX2 TDRD7 RYBP INTS12 ZNF544 BGN DNAJC21 EXTL3 COPZ2 CXCR5 ADAM11 SMG1 EIF2B5 TMOD1 TATDN2 HMGB2 HNRNPA0 LRRC51 FNBP1L SYNE1 CEP350 SMARCC1 CHRM5 ACOT6 CEBPB ADD2 ZNF302 RAD54B HAND1 MAPT PHACTR3 MED13L BIN2 ELAVL4 HTATSF1 PLA2G2E ALS2CL SOX21 TEX30 PTPN4 DKKL1 IGF2BP3 UBQLN3 FKBP4 KCNH8 CIDEC ROBO2 ATP6V1G2 TRAP1 LPAR5 PRR7 TPPP TAS2R10 DNAJB2 ZNF74 POLL DBR1 UQCRB TUBA1B PUM1 ALOX12 ATP2A2 CABP2 TP53I13 MPI ZNF324B P2RX6 ZNF197 AMPD1 RORA SLC35A3 ZNF677 KPNA4 DOCK11 FASTKD1 TANK CASP1 CYP2C8 C1orf74 MCFD2 KANK2 B4GALT1 HBE1 ESPL1 CCDC40 CYP51A1 ETV4 PHEX LAMB2 PLXNB1 PITX1 ZNF804A RABGAP1 ASCL1 MTNAP1 UBXN11 PCDHGA3 INPP5D KIF6 HOOK1 SLC28A1 RBM33 MSH6 FOXJ3 DDIAS TEX38 MPEG1 CEP170 YLPM1 DALRD3 TSNARE1 OR2B11 ZNF287 SF3B1 F10 TREX2 MEIS2 LHFPL2 KLF6 ADGRG3 EML5 ZNF223 UBASH3A FOXG1 CACNG8 ZNF787 TUT1 FSTL1 PRPF40B KIF4B RBMX2 GNG3 TSC1 GBX2 NPRL3 MTHFD2 TTI1 LENG8 KCNN2 ETV7 PTGER3 FNDC7 ENAH FGF3 NKTR NSD3 GMFB ZNF112 SH3BGRL2 LY96 ZNF574 DTX1 STAT4 NKX2-2 CCN4 IRX5 TEKTL1 ZNF571 TXLNA FZD9 YEATS2 CELA2B CD163 CAPN3 LTBP4 SOX8 PDGFB CRTAC1 CFP ALDH1L1 MCM9 ECSIT STYX H2AZ2 CRYGB KCNC2 ZNF202 SBK1 BRME1 ZNF441 PACRGL DYNC1H1 COPE PRSS33 TSR3 RNF112 PKN2 TBKBP1 CHD7 MINPP1 RBM15 CAMP NUDT5 CBFA2T3 TNIK HAP1 KLK15 CHRM4 C7orf33 MST1R GHRHR RARG TSSK2 SMARCC2 ITPRIP CACNA1B TACC1 MMP11 TM9SF1 COX7A1 MBTPS2 OSGIN2 TRMT61A SYTL4 OLFML2B PA2G4 CBX1 MST1 ZCCHC18 SPDEF PPP4C SLC5A5 THAP9 TNKS TBC1D10B KHSRP MFN1 APOC3 TMEM119 THUMPD1 CAPN7 CEBPG MYNN YAF2 MYO15A TNRC6A RHO CEMIP2 KCNK9 ZC3H7A CHGB ODR4 BMP8A HS3ST3B1 PPIC ZNF701 H1-7 CCK ZNF784 PTPRCAP FBXO2 PLAAT2 KPNA3 SNRNP40 EIF1B ZNF622 NUB1 TEX13B MED14 LIMD2 SAPCD2 ABO INTS6 GFAP WNT6 RBFA GARIN4 ZIK1 DENND2A LRRN4 CDC123 CDHR1 TPSG1 MXD3 SNN POLR2J ASPH PABPC4L ATP2A3 CARD8 NPC2 KRTAP1-1 YPEL4 TBX1 UPF3A SLC22A7 TEF WIZ BEST2 VMO1 NR2C1 PTPRT CRKL PADI1 GGCX CHEK2 TECR PATZ1 DUSP10 PCDHGA8 ZBTB11 DDX47 CRYGC CLIP3 CRYAA MNMIP1 STIP1 MYL6 REX1BD NFRKB IFITM2 NEU1 TYSND1 GUCY2D STK11 SMARCA4 PCIF1 MTPAP DIABLO SMAD9 PSG9 SHISA5 HCN4 MORN4 CPEB3 LIM2 KHDRBS1 GP9 PLN ADAM7 IFI27L1 GAST ATXN2L SLC11A1 TIGD3 CXCL8 NFKBIL1 ZNF10 HDHD5 SMAD4 MSL2 HAPSTR1 LAD1 EFCAB7 CYP11B1 GATAD1 ZNF662 ZFP2 TRIP11 LEAP2 NGLY1 STPG4 MAPK8IP1 DCC NF1 GATA4 TNRC6B SLC2A4RG ZNF100 KDM8 TPRKB MN1 CLCN6 NIBAN1 ZNF114 KLK4 CNN1 GAK HDAC5 FIP1L1 OR52N2 ELL MARK1 CMTM3 RBM10 PLSCR1 SLC6A8 EIF4EBP1 DCT CIMAP2 RBAK MAP3K4 TMEM132D EPHX1 IGSF9 ICAM2 ARHGEF28 HSD17B14 ZFR GPR174 ARPC1A RSBN1 VAX2 FOXN3 SUN5 NECTIN1 DUSP21 PLIN2 PANX2 OSBPL5 ZNF276 OLIG2 RHAG ZNF583 ZBTB45 ARHGEF10L CTF1 FER SMAD5 RSL24D1 ZMIZ2 ACTR2 OR2S2 CARD14 MAML1 GRID1 C1orf216 CILK1 TUBGCP5 ANO3 CSN3 PUS3 CEACAM21 TEDC1 VAMP8 PHACTR4 NR3C2 RPS11 MS4A1 BAK1 RNF150 PIMREG CNOT3 NEDD4 ALDH16A1 RNFT2 ZNF573 H2BC5 UBA2 ATPAF1 E4F1 DIS3 RBM42 SLC18A3 WEE1 COL22A1 PPY DNAAF2 ZNF558 SHQ1 LYLDT1 PBRM1 PRKACB TADA2A NCF4 SERPINI1 PLIN3 FBXW4 CLSTN2 RNF213 MTRR ITPR3 AGPAT2 ZNF747 RAB25 ARMC8 DCTD SHC3 LTA4H TNPO2 TFAP2A PTPRZ1 SIX5 UPF1 ELF4 AASS ZNF439 VPS26B PIAS4 DMTF1 NLRP5 ABCB8 DUSP23 ANP32B ACSBG1 GALNT18 SOCS7 EXTL2 MYEF2 SF3B3 GNG4 PSMG2 FGF6 HOXA6 ZNF254 MGAT4B GNG7 UBL4A ZNF768 PRDM10 CNNM3 IQGAP1 PRSS16 KRT35 GARIN5B IL13 MLLT6 ZNF512B ABCD1 XPO5 TLR2 YWHAZ CLN6 OSGEPL1 CEACAM3 RNF13 SWAP70 ZNF267 SULF2 ANKRD11 RFC1 PRSS1 JMJD1C OR12D3 IL36R TNXB LUC7L IRF2BP1 HYDIN SNX15 USP1 RPS16 COL3A1 CDK16 EPN3 SOS1 PRPF3 HOXC6 YES1 PAX4 RAD51B RASGRF2 EAF2 ARMC1 GPM6A DPY19L1 ASB12 DTWD1 RBCK1 TBC1D12 BRIP1 SLC19A2 NOS1AP ELF2 BTF3 USP34 FGF23 INHBC GPR137 VEGFA ADAMTSL2 DPF3 KLK3 NR1H2 P3H1 PHTF2 CLDN15 HEPACAM POLRMT GYG2 CHRNE NFE2 RCC2 NAA11 COL2A1 DCAF7 ZBTB39 ARPC4 LMAN2 PDZRN4 PLAU SLC6A11 TRPM6 SRSF6 S1PR3 SHROOM2 P4HTM SEC61G SCAMP3 ETV1 ZNF562 CXXC4 GNAT1 SLC1A2 UTF1 IK MTX3 ARID2 ERBIN KLK11 CCIN PCYOX1 TPPP3 ALPP PIP5K1A PMPCB TTC33 OR2M5 ZNF606 MIB1 NRAP ZNF609 PHF21B PEAK1 ACVR1B RER1 ENTPD6 PTAR1 ZNF790 ZBTB33 WT1 BCAS2 ACP6 SLC30A6 GATA1 CUL4A APBB1 APPBP2 FAM133B RRAS2 KCTD12 KCNA2 PPM1B C2orf68 DAZAP1 GPRC5D OGFR TCF7L1 CSF2 SETBP1 ZFP30 DUX1 CD59 BAAT TRIM2 CD69 ORC5 RNF24 ZNF607 HR OLFM3 HSD17B1 SLC31A1 DPEP3 MCUB RDH12 SNRNP70 DDR1 MBD6 TFF2 NUFIP1 ZNF586 LOXL1 CYFIP2 SLC38A9 CCL17 TFEC CEP63 ADRB3 TCAP ZNF596 MYO7B

Column: 41419_2023_5788_MOESM3_ESM.txt--Unnamed_112
Caption: on five independent GBM expression datasets for all the human TFs [33] (Supplementary Table **S2**)  Supplementary Table S2
Genes (868): ETV1 MCM2 GNG13 FKBP8 CYP1A1 PLOD2 DDX3X PTGER1 BFSP2 MRPL9 ARFGEF2 SACK1D TFAM ZNF320 PHF7 DAPK3 HOXB6 ARMC9 CTRL FPGT DCAF7 ZNF232 CACFD1 NPC1 RPL39L HADH ZSCAN32 HOXD9 U2SURP LHX3 STAG2 PDGFRL ZNF197 GPN1 ASF1A ADAM15 P4HA1 ZNF764 FAM76B MTERF1 RCOR3 SAP130 ATP6V0C DNHD1 PRM1 ZNF500 ADNP KYAT3 NR2C1 TFG C1R PCDHB10 CCND1 EXOC3L4 GON4L FIBCD1 KCNN3 GPRC5D CCL1 OR3A3 EVC ZSCAN16 JAK3 CTBP1 NKAPD1 TP53I13 CABP5 PABPN1 IGFALS SEC61G TRPS1 ARL13B STRN4 PPP1R15A JADE3 AP3D1 LBX2 NCALD GP9 EWSR1 CHAF1A TEX13B CEBPG ZNF41 C11orf42 SMAD2 ASPNAT ADAM28 ZNF638 ZBTB47 KCTD15 ZNF74 CLP1 ZNF264 ENTPD7 C1orf162 CCDC124 ZNF85 PIGP KIF21B YJU2 FGF5 DEDD GHSR IVD HES5 GLP1R NCAPH LCE2B ANKRD26 MORC2 CCDC59 DPYS TLX2 PSTPIP1 CDC42BPB RBM27 GJA8 CACNA1E HLA-DOA PDPK1 PWP1 TRIM28 LCOR CADM1 GOLIM4 DUSP10 SUCO ESCO1 BRD7 ADPRM GNG12 TMTC3 DDC CLPTM1 MS4A1 ST6GALNAC4 NRTN INTS9 OPRM1 MPEG1 FKTN FUT5 ZNF682 CEP170B SNX12 AFAP1 ACP1 BUB3 CASP10 GPR137C GSTZ1 KLK8 DGUOK ALOXE3 RGS6 SYTL2 PIK3R5 GNB1 WNT6 ZNF275 REM1 TPCN1 CDC20 DYRK1B RASGRP4 TCOF1 SNAPC4 PDLIM5 NFX1 ZFYVE27 DCC PDE4C ZNF569 TEF ZCCHC4 PRPF38A AKT1 ALG5 USF2 AKIP1 GTF2B GXYLT2 TFDP2 SUN1 NONO KLF9 ETV7 SPATA32 ZNF589 MRPS15 CXCR5 GOLGA3 BLMH TMC2 CSF2 TNRC6B RPE65 CHST9 ZNF462 ZBTB38 KLK5 TOP3A DOCK3 SH3GL2 ZNF527 FOXN4 CHD4 WIPI1 GPR6 COPB1 KLK4 GPR19 TRIM23 PAX4 CASP8AP2 CRAT ACVR1C DMAC2 HDGFL3 RSPH6A FMR1 GP2 SYT17 HOXA10 AKT3 LRIG2 LYPD3 POLN RPAP1 UBE2NL ZNF547 CRYGD STING1 LAMB3 LLPH TRA2A JAK2 TCFL5 KLKB1 ZNF205 NAA35 DLX4 MEOX2 HDAC2 NCOA6 PROZ MZF1 ZNF77 TTC7B TLCD3B ATF3 TOR1A TRIM31 MOV10 ITGA2B HLF RGS4 ANGEL2 ZKSCAN7 EDEM3 OTUD6A SCAMP3 CDK5R1 USP27X MIS18BP1 SALL3 ZNF721 SFT2D2 ZSCAN31 PASK TNFSF8 UTF1 SEMA6A HNF1B RPRD1B SP4 LHFPL2 ACVR1B NUDT4 DDX42 TCF7L2 GPR75 RGS14 ZNF792 GRM4 PHF2 MMP15 PYY CYB5R1 YPEL3 ZCCHC10 ABHD18 KCNB1 TEAD2 NETO1 PLEKHG4B USP9Y TUBB2A TAB2 FAM50A SLC26A8 PRDM12 EEF1AKMT2 TCP1 CHRM2 APOC3 DHX36 TNXB GRB7 SLC29A3 ADGRA3 SMARCB1 ELF3 OSBPL8 ZNF444 CYP17A1 ZXDB DYNLL1 SLC38A2 SFRP5 LIAS ADRA1B TRAM1L1 UBE2J1 ZNF253 DDB2 RBM4B KRT37 RTTN CPB1 PRKD2 PCSK9 GRINA ALG3 UPB1 TMEM63C SNAP91 FLT4 ATP6V0A2 UTS2 GSTK1 SMCR8 ZSWIM8 SP3 CHML TSC22D2 NPM2 H3C11 E4F1 ZNF319 ZNF195 PCDHB16 ASIC1 DPF1 ALCAM EPYC ACSM3 TNFRSF10B PBK ZNF146 ZNF480 PPARD ZNF160 PAXIP1 UBXN2B CYP2J2 MOS RB1CC1 EXTL2 KDM3B RTN3 POLR1B HOXA3 XKR6 ZNF354A GIPR SHMT2 BMP15 LDB2 ZNF579 NAPA WBP2 HLA-E SPMIP4 SLBP FBXO21 LCLAT1 LARP4 MGAM KIF2C EFNB2 ZNF318 KDM4A MIDN EEF1G FSHR DPT CANT1 OVOL2 PDILT DMRT1 CLN3 MYNN DDA1 BRD1 SPOCD1 DCT CSRP3 GOLGB1 SOX30 SLC19A2 CLSTN2 OXCT1 HES4 MYOM3 VMA12 ADAMTS6 GLMP SOCS2 NFKB2 ZBTB7A ZNF596 CBARP MCM4 RBM15 APOBEC1 CCT4 HBE1 ZSCAN21 PIK3C3 MAZ SMAD5 FOXN2 IRX4 NKIRAS1 PAK4 CYP2A6 MUC1 TCF7 ZDHHC15 PCDHGA7 KPTN GTF3C5 DROSHA PAPOLG CHRNA6 DDX5 YEATS4 APOA1 GPR15LG KRTAP5-9 HMMR DENND2D SLC6A2 ADAM29 EDRF1 ZNF875 ZNF260 SMC3 MFSD11 LRRFIP1 CNTRL COPZ2 PDK2 OPRPN CAPN9 TNS2 RAD54L ZNF30 PIM1 PTPN11 AP3B1 ADCY9 SUSD6 RNF216 ZFP28 ZNF567 RGMA PCGF3 CFTR TUG1 HAS2 HS3ST1 CASK NFE2L2 SMG5 KIF21A BTBD2 ITGA5 LPAR4 TIGD7 SLC5A10 OVGP1 LRRCC1 SNAPC5 KRT5 MUC13 CACNG4 APOBEC3C EPHB4 NCAPG2 SCARF2 SMARCC2 HSD3B2 ZNF25 PBX3 EGLN2 PHLPP1 PHF21A PLEKHG2 RCHY1 PPM1G ZFP41 STK11 RPUSD2 TIGD1 ZNF771 EPN3 ZNF507 NMB BAG6 BPI LYPD1 FABP1 KRT85 WAC KCNK10 SOX4 ARMC5 CCR6 MYL7 HHLA1 AVL9 ZNF45 RIPK1 NUP188 POU3F3 NXPH2 FAM110D CPA4 PPP4R1 CLRN1 CACNB2 PTPN23 TRIM37 IL36A PHF1 ITGB8 SMARCAD1 ILK RUNX1 LRR1 SIDT1 ATG2A ELOA ZNF768 PMS1 POGZ NUDT3 TNFAIP8 CIB1 ADORA2A MPO IZUMO1 SACK1E LYST TAF4 CLDN1 GAK EIF2B1 SPRR4 POLA2 FAM50B GNA12 NAPRT EDA2R SIGLEC7 WDR26 NOCT BLOC1S5 ZNHIT2 CD79A CCL21 MAN1C1 ATP4A CCN2 CDH11 CEACAM7 ANKRD13D SLC3A1 LBX1 LTB4R FCER1A CLPS DPYSL3 PALB2 LMTK2 FOXG1 INSR NEMF HSPG2 CHI3L1 ZNF467 ZNF454 ZBTB6 MAP2 SLC9A6 PAF1 ZNF398 DOCK6 MARK3 ZNF83 YBX1 SBNO2 GPR25 ZNF3 FYTTD1 CLDN19 SCP2D1 CHRND EYA2 GLI4 TAP2 GRAP2 NOTCH3 MIB1 SYNCRIP CALHM5 AFG2A SLC5A11 TPR TAF5 NASP TDRD10 OSBPL2 CD33 TBC1D5 PDE6C VPS50 ZIC1 ELOA2 KCNF1 MEF2B SLC2A1 SLCO3A1 MTURN ENG FAM241A AIMP2 EPHB3 YY1AP1 ARL17A VIM KAT2A ASB1 DGKQ GOLGA1 NPC2 CDCA7 VASH1 SLC8A1 HSD3B7 WDR17 ZFPM1 ATG7 KLHL22 PHF6 OR4D1 NR2E1 CPA2 MISP RBM48 GAST TRABD GH2 POLG EFCC1 SOAT1 SPRR2G CCL22 RAB3B HCN3 GET1 ANGPTL4 AMHR2 KANSL3 CRH SDK1 SCGB1D2 TUSC2 NR2C2 CHMP2A CSH1 SLC35A3 EXOSC2 RPGRIP1 ZNF746 C16orf86 GPR62 ANP32A ADAP1 CLOCK AVP PRICKLE4 ENKUR CAPN10 ACAN CTCF TFAP4 IFNW1 RAP2A SH2D1B RCOR2 LSMEM1 KALRN PCBP1 TMEM86A TTPAL NMBR ZHX3 ANKRD49 OR5F1 METAP1 LTK BRWD3 HNRNPA2B1 PPP1R3B MAGEA12 RASL12 BRD4 CCDC40 MRPS9 NID1 CCDC54 LIMS1 ZNF613 MSL1 ZBTB40 LSAMP IGLL1 NTSR2 RICTOR SNRPG IRF5 TRMT2A EXOSC6 CLNS1A RS1 LZTR1 PPP2CB ANP32E OR2H2 ATOH1 COPS9 PON2 MYEF2 ARHGEF2 UROS TUBA1C KLK2 RPL10L PCDHGC4 ECE2 PITX3 HDAC11 RNF175 BRINP3 ATR HSD11B2 BBLN RUNX1T1 MYBPC3 VMAC ZNF619 ICAM1 GPIHBP1 LPAR6 KRT4 ARID2 TAF2 TYSND1 TRIM33 SAMD4B ZNF445 CPN1 TET3 MESP2 PDSS2 ATP9A CSTF2T SAMD1 DSCAM ELP2 FILIP1L DNMT3A GLDN URI1 DNAJC6 PHACTR4 ASB7 ERCC5 EPB41L4A TRPM5 GJA5 CDHR1 CDK6 GEMIN4 ASNSD1 RANBP17 EPHA8 UPK3A ARID4A BIN3 B4GALNT3 RFTN1 SLITRK4 AKAP7 PLAUR ZNF787 ZNF506 CRMP1 TPSG1 RAVER1 FBXL8 MNS1 SPACA5 CNGA1 PLP2 TEKT1 FERMT2 TCF15 HIRA CUL4A NCOA1 CIART RDH16 FASTKD1 ZDHHC5 ADAMTS15 ATP6V1G2 OR1A2 PODXL PDE6A CELF2 COG1 TPSD1 CHGA TCEA1 H4C13 SLC39A14 ARHGAP30 DZIP1 BEND5 ALG12 AGTPBP1 ASPN CHRNA4 XIAP MPIG6B WDR97 NEK9 SF1 MTX2 ZCCHC8 DBN1 CARD14 CSF1R

Column: 41419_2023_5788_MOESM3_ESM.txt--Unnamed_113
Caption: on five independent GBM expression datasets for all the human TFs [33] (Supplementary Table **S2**)  Supplementary Table S2
Genes (864): SLC67A1 ZNF142 BMP3 NARS2 ZNF514 IRAK2 STX8 UST ARR3 GATAD2B VEZF1 EPC2 CPLANE1 PITX2 CST1 CPZ PAX7 OLFML2A NDUFS1 ADAM10 LHX5 WDR37 AIRE SLFNL1 ASB14 HPD BUD13 CMKLR2 MTERF2 H1-3 ARHGEF15 NPAS1 MAFF ZFPM1 ZNF74 WDR45B AGPAT1 PLA2G6 BAIAP2L1 ZNF571 EIF3H AHCTF1 DUSP22 ATP6V0E1 SETBP1 HAT1 HTR3A STK33 PRDM1 NOC3L TSC22D1 TBC1D10B RABGGTA HMGB2 FKBPL ADAMDEC1 PLA2G4C MAP3K7 C1orf174 BCAT1 ANKLE1 GIPR TMEM35A PROC ZCCHC10 WAC HOXA5 SYNGR1 AARSD1 NUTM1 SCML2 FOXJ2 FBXL20 LGALS2 TSC1 FMO4 HSPA14 NOVA1 ZNF771 TJP3 ZNF776 HTRA3 MINK1 CCNJL EVI5L RRAGC DNMT3L TRIM35 SNX20 BRWD1 ZNF77 TRIM15 RXRB LRRC4 STARD7 LSG1 CD19 RARS2 MBNL1 THEM6 PHF2 ZBTB8A CYP1A2 TEX9 BTN1A1 KRT12 TCERG1 FAM234B MSL1 SNUPN IFIT5 GLP1R CHIC1 PRTFDC1 GEMIN4 AKAP8 LAMC2 USP33 PLAGL2 NOP14 ESRP2 HROB POLN PDP2 ANKRD24 HPS3 THRB GPATCH8 TFB1M CROT CACNA1I SECISBP2 SOX4 GRIN2D GJB5 CEP112 PLEKHA7 ZNF397 ARPC5 KMT2E MAN1C1 LAD1 GJD3 MND1 CCDC9 ADGRG7 CYP4F22 ZC3H4 CHRNA4 RPL39L BRF2 APCDD1L ERCC2 FRMPD3 TMEM129 OSBPL3 ZNF266 NXPH2 PNCK VPS16 ADPRS CHAT LRP4 VDAC2 PDCD6IP SMC5 ACIN1 NRF1 SLX4 MCM7 PNN VPS54 RFTN2 HK2 MESD GARIN1A PDPK1 PHOX2A NIN OVOL2 ZSCAN5A UBL4A TWIST1 DIPK1C CUL2 GLG1 TLE6 MOGS ASCL1 KRT2 SRRM2 NCAN LMO7 PCDHGA1 STKLD1 CD1A ATL3 ZNF43 GRWD1 ZNF521 IFT43 PITPNM3 FKBP8 AFTPH IQGAP2 CAPN5 OR2S2 NKX2-1 CHMP1B ZNF260 AVPR1B SPAG17 ARHGEF18 MYH9 ADGRF1 BPTF AASDHPPT CHD7 ERCC6 HOXA11 YIPF1 FOXP4 SPC25 CSH2 SCYL3 IGF2BP1 SP1 MANEA SHLD2 TIGD1 FLYWCH1 SAFB GRM6 GPR12 DHX34 NF1 CCDC167 P2RX6 LRRC3 CDCA4 RNF146 PTGER3 LTA XRN1 LYPLA2 NR2C2 EEF1D LMBR1L LAIR1 KSR1 OR51G2 ABCA4 PPP2R5A LMTK2 TRPC1 SRSF1 MORC2 ZNF320 PRKRIP1 CHST4 ADNP RNF5 SLC35B1 ZNF283 P4HB CYP4A11 FBXO9 EPN1 TCF21 TCEAL1 PRG3 CEP83 GMPR GRIK2 CASKIN2 TMBIM1 WDR89 IGDCC4 NUMB BMPR1A ZNF205 GABPA TMEM259 POU3F2 SH2D2A AATF USP24 EPHB4 ZNF497 LTBP2 PCGF2 CELF1 LRRN3 MFF FANCI FBXO46 CBFA2T3 CDCA3 MYB STAT6 NR2E1 GNRH2 IGSF9B CMTM3 ALDOB HNF4A DTD2 DHX9 ZIC2 PASK SPATA16 SMARCA2 CHRM5 PDCD1 GON4L NXT1 CXCR4 PLA2G2D FADS1 KAT2B TEX13A DPF2 GSTA4 WNT6 ZNF124 FRMD8 SLC22A8 KREMEN2 GALNT13 TCEA2 GRIK1 C11orf24 H1-7 TFAP2E IFT52 ZNF197 OR5I1 DENND5A NOX4 TMEM74 HEYL NANOGP8 ISM2 NIF3L1 STAG2 PHTF1 CBLC SRRT R3HDM4 NUCKS1 EEF1AKMT3 SMAD5 RHAG PTGFRN IDUA GJA9 UHMK1 SAFB2 GDF3 HP1BP3 SUPT20H GAL3ST4 DDX6 APBB2 MTNR1B CSNK2A1 ZNF177 MEIS3 RTN4RL1 CDSN NPHS2 ZFHX2 LCP2 GNS ATXN3L TMPRSS15 KYAT1 MAPRE3 FXR1 LGI1 CXCR3 ASPN MS4A2 CYP2C9 HGF RNF169 TSSK3 DNASE1 THAP11 DLG2 MAP4K1 ARID2 ABCA3 POP4 SLC10A3 CAMK2N2 FTL CRIP2 ZNF175 INO80B KCNA3 GABBR1 SCNN1B ZNF558 DND1 GTF3C4 QSOX2 PAXBP1 CCDC88B PCOLCE YKT6 LARP1 JRK RNF138 TADA1 HEATR6 GIT1 ZNF549 HINFP CST8 UBQLNL TCF3 PALMD BTN2A1 EVX1 RPL14 AMPD2 PLP2 IL15RA OLFM3 CDC7 LILRA4 RANBP1 KRT35 CHD4 DLL3 TRIM6 GJA8 SPATA32 SAT2 TSLIG2 MLN TRABD ZNF671 ELOA MIB1 MXI1 CBX1 UCHL1 MAML2 MGAM TFAM ABO CYP4F2 FOXP3 INPP1 MED1 API5 RCVRN DCAF7 H1-6 PIM1 TP73 HOXA6 NPAS3 CASR OR1I1 PEX6 ATP5MK GCM1 BAG6 NLGN3 SLC6A11 RHNO1 TMT1B COP1 DPH5 CTAG2 TMPRSS4 SPTBN2 ZNF44 LBP TSLIG3A SOCS1 HHIPL2 CCNP ADH4 RSPO4 SH3GL2 AGER NAP1L4 BACH1 ADCY10 TCF7L2 CEP350 FAM76B VSIG2 KRT222 ANP32E KDM5D LPAR3 LENG8 LMNTD2 PHACTR4 GTF2A1 GLA WTIP EIF3A ZNF248 KLF15 CLDN11 APOC2 MEP1B MTAP TXNIP WDR88 SPHKAP HOXC11 PROCR JUND RHBG CHN1 PUM2 CCDC34 SEC61A1 VN1R1 ZNF430 TMEM132D NPAT CCDC78 MRM2 UBE3A GATA1 GPC6 ZNF700 DNAJC7 SOCS4 PAK2 IL13 CEP170 ZNF346 F2 CAND2 DCDC2 NPR3 YBX2 PLA2G3 CD300A TDP1 TBX6 POLG2 KAT6B COXFA4L2 SERPINA3 EGFLAM CLIC6 ZNF426 FARSA VIRMA CD79A SAMD4B ITGA2B PAX5 CDC42EP2 WDHD1 BCL7C CABIN1 RIMKLB PTGER1 TFEB KCNB1 ERMN RAB30 MAPKAPK2 NAMPT ZNF765 SLC34A3 AUNIP NSL1 MBD5 ATP6V1A SNAPC5 BMP4 DHX33 TUBB SRR TMCO5A SYT13 POLR3G PRKAB1 ANKRA2 ZFP36L1 TINAG FNBP1L RIMBP2 ATXN2L ARID4B IL23A CHRNA1 MC2R PEX10 RAP1A KIF4A NEDD4L DDX24 KDM3B CACYBP DSG1 C21orf58 CCL24 CNBD1 TFE3 DYRK1B POLM ZMAT1 POLH MACROH2A2 SPAST PHKA2 ZNF629 MIMS1 CLCA4 PTCHD1 GNG4 DYNC1H1 TRNAU1AP IQCC SMARCC2 ASAP1 SUFU SLFN5 MMRN1 ARL6IP5 SNX1 ALDH6A1 NCBP2 MCM4 PRKCSH CLCN7 DPP7 LNPEP ZNF596 UBAP2L MIA3 ABCF2 GTSF1L DMBT1 DIDO1 HFE CLMB ZER1 ITGB3BP PLXNB1 RHBDL1 ZNF317 IDH2 CCN6 NAP1L2 ZNF706 FAM131A TK1 ZNF827 ZNRF4 DBT DOCK2 SS18L1 PLA2G5 MIER3 CYC1 DOCK8 BARX1 ZNF134 RNF213 DHX30 FLRT3 ASGR1 PCDHA2 TSPO2 PPP6R3 KRTAP12-1 SPATS1 EIF2S1 TUBAL3 HPCA STAM2 E2F4 KARS1 GTF2E1 ELAVL3 CYP3A4 ZBTB7A RNF8 KANSL1 CTDSPL MUC1 JAK3 ARFGEF1 MSANTD2 RANBP3 KLF12 MMP17 YTHDC1 EPHA4 OSER1 CAPN10 SLC27A2 DMBX1 CD24 FAM117B USP34 ESRRG ASTN1 DNMT3A MEP1A DNAAF2 PRRX1 DNAJC10 NYX APBA1 ERMAP ZNF14 XRCC1 IL6ST KRT72 WBP11 ABAT CXCR5 ZBTB43 SIX2 SAT1 PDLIM5 FDXR ZNF236 KCNJ12 RET PCARE SLC2A6 CYP2A7 SASS6 ZNF502 LPP RCOR2 SPDL1 ZNF281 DPY19L2 MSC ROCK2 E4F1 IPO13 APAF1 SRCAP DCX DMPK CHRNB2 TRAF3 ZNF793 GML C1QL1 C1RL FCRL1 GCAT ANKRD11 PARP10 PDE6G KRTAP11-1 NDUFV1 YLPM1 ZNF471 RBM23 RRAGB TMEM248 ARVCF GCG ZDHHC8 CCDC85B FGFR3 EDNRB GTF2H1 LCN1 UBE2E1 TMEM59L MEX3A FZR1 AP2M1 VMA21 ADAMTS13 MRPS10 CSTF2T SOCS7 REEP3 MZT2A SLC6A4 IRF4 CRYGD TOX4 ITIH2 AP5M1 ACAP1 CTCF RNF175 AMHR2 PARVB EPHB3 CPB1 EFEMP2 SPON1 NEUROD2 ATP7A TINCR RAVER1 ZNF300 IGFBP4 MYNN SYNE2 EDC3 ENOX2 ZNF627 DCHS2 RIPPLY2 GPATCH3 RELN HEXD PHB2 ZNF302 DIP2B MRPL45 VPS8 REG3A ATP2A3 TFF2 PRKCI CARMIL2 PPP1R11 CASKIN1 MRM3 PRELID3A EMP3 FAM107B MAP4K5 DEF6 VPREB1 HDAC5 BASP1 ZBTB32 FGF18 MAML3 WWC3 IFITM3 IRF3 MRPL58 TTLL5 PRRC1 PDPR STOX1 ZNF607 ABCB1 KCNH4 PLIN3 SEC14L4 LIME1 KAT7 TIAL1 PDPN SLTM

Column: 41419_2023_5788_MOESM3_ESM.txt--Unnamed_114
Caption: on five independent GBM expression datasets for all the human TFs [33] (Supplementary Table **S2**)  Supplementary Table S2
Genes (862): MRPS10 DTYMK PRODH SENP1 CRCT1 CEP120 GNB2 CKAP2 KCNE1 LRTM1 AKAP8 ZNF20 SUPT7L REM1 ZFAND6 CIZ1 FAM110B PLEKHH3 MAP7D1 FANCE BCL3 VSIG2 HSPBAP1 COL11A1 CYP1B1 USP11 ANXA4 CD79A PDP1 BPTF ZFP69 C10orf67 PRKCI TBC1D2B CCDC82 FRMD8 CCL1 ATF7 RB1 NSMF LGALS1 SRSF11 DSG3 HLA-F TRIM13 CLDN9 NHLH1 ZNF133 CAPN15 MNX1 GSTM4 KPNA5 CSF1 ELL MAPKAPK2 GRIK2 GPA33 SMARCA2 NEUROD1 GPR21 HNRNPM PRB3 NFE2L2 CPNE2 ACTL8 RENBP SOS2 KRABD5 CASKIN1 CTDNEP1 CHD6 CSNK1G2 SF1 SPMAP2 TRHR NOL7 ZNF607 TMEM158 SGF29 MAOB OBSL1 NFRKB CXCR3 PRRT2 PNPLA5 ILK AGAP1 CALCA LRIG1 TMEM222 COQ6 BTG4 EFCAB11 DNTT RBL2 PLD3 MKRN1 DPF3 DSC3 SPIN1 MUC5AC ASCL1 GLCE VGLL4 ATXN2L SBNO2 TCF12 SLC17A2 VPS33B SCFD2 DDX55 IGHMBP2 ZNF169 GPHN PAN2 XPC KDM1A TNS1 FCN3 FHL3 KRT15 CORO1C SLC38A3 ST7 PCDHB10 CHST2 LGALS14 UAP1 TRIM33 ABCC2 CPXM2 PRPF8 CLPX GRIK5 KRTAP19-3 ZNF425 PPARD APOBEC1 HNRNPD ZNF713 TYK2 FBXL16 PSENEN CCDC134 NEUROD4 HOXC5 COL4A2 CNPY3 GLRA1 AEN DRAXIN FCER2 DIRAS2 PTOV1 DNAI1 RTKN BRD8 ANXA5 KYAT1 JPH1 HAAO CHEK2 AQP1 FBXO42 NEK9 MYO1C COX6A2 PGR DDX18 ITPK1 RPS6KA6 KLK11 NIBAN1 PDLIM7 PLA2G3 CTIF GATA5 TCP10L CACTIN LATS2 MPHOSPH8 SASS6 PDCL SLC32A1 NIFK SCAMP4 ZNF763 ZC3H14 H4C7 ESRRA LRCH4 CETN2 IL13RA1 PROX1 IL18BP HMGB4 PPP1R13B LEPROT ZNF141 ZNF324B SLC6A13 AFDN PHF20 RBPMS ZSCAN10 ADAM8 CTCF MEOX2 XPO5 USF2 MYBPC1 BTNL2 BLOC1S1 EGFR SELENOM ZFP36L2 INPP5K ATP13A4 OMG GNL2 GPC3 ECHDC3 ZNF639 ZNF467 YJEFN3 DNAJC13 ACTR1A ANKS4B FZD6 PPP1R12A KAT5 HSF2 NAP1L4 CNTRL AKAP8L DNMT1 GOSR2 PDCD7 KRT10 MAPRE1 SFT2D3 CEBPB CMSS1 ZFYVE16 TBCCD1 SLC15A3 LRRC3 CYTH4 RWDD2A WDR64 PLAT AGO3 PDGFRB GBP5 PIAS3 CMTM7 USP15 NUF2 LIPF SEC61G CGRRF1 PRPF38B CST5 POP5 TEF RAX DSEL APAF1 TLN1 FAM120A UACA DOK6 S1PR2 MGRN1 FGFR1 ZCCHC24 CCT8 CLMN NPC2 CCDC70 ABRAXAS2 BRAP ZKSCAN5 ILF3 SASH3 KDM4B PURB ZNF174 PDCD2L GEMIN7 ZNF479 INTS7 ZFPM1 PPM1B DPYD RPL3 PCGF2 CBARP HINFP SWAP70 ABRAXAS1 FBXO17 ETV2 DKC1 TBPL1 FBRS ZNF573 FXYD1 ACTG1 TRPS1 EZH2 CDRT4 DDX60 TTR ANGPTL4 CSNK1D IRF2BP1 TNNT2 NT5C3B GPRASP2 CD200 MYL1 MTCH1 ARHGDIB ZNF653 ST6GALNAC3 PPM1D SEC61A2 CYP3A4 CDC5L PRKCD GLP2R ZNF627 TOX3 RNGTT PRDM2 MDGA1 RNF215 ERCC5 KCNC2 SPAST AIRE OR8D1 LRP4 OXA1L CGGBP1 MYH9 LHX3 PHOSPHO1 PRKDC KRT6C AVPR1B TNNI2 BCL7A PLEKHG4 MGAT3 CD209 CIITA CDC45 MYCN HOXD9 PNPLA6 NES RALGAPA1 BICRAL PIK3C3 ZFP82 SLC11A1 RBM15B ZNF30 HNRNPH3 TEP1 RAB15 LIPT1 OSGIN1 PTPDC1 SURF4 ARL14 CACNA1C TMEM132E GLCCI1 SRPK1 MAN2A2 TBX10 ZNF175 RABGAP1 ZHX1 PDCD1 GALNT13 IFNGR2 POLQ GFRA3 TMPRSS6 BECN1 PCF11 TGFB1 RFXAP GPER1 UBR7 ZXDB SNAP25 INSL3 KCNB1 ZNF251 RYBP PKD1 KCNJ5 S100A2 GTF2IRD2 FZD7 BMP4 STEAP3 ORC4 TRIM25 NUP62 GPR45 MSX2 TRIM27 ATP4A LMX1A DIS3L2 CLCN7 KRT6B BACE2 FGFR2 SLC35F3 SRPX2 PAX1 PIGQ PBX1 SMYD5 PRELID3B BOD1L1 ZNF35 VIM TTC21B ERBIN MPZL2 CALHM2 CACNG4 MNT TOM1L2 SOX8 IRF6 TRPC5 ZNF430 CYP2A13 DKK4 AMHR2 KIAA0753 IFI27L1 ERBB4 RHBDL1 TDP2 BTNL3 TARS1 GCM1 CDSN PLXDC2 PPP1R10 MMP11 PIH1D2 ZNF354A KRABD2 C2CD2L INO80E GRTP1 REXO2 BCL2L1 PAX7 ANKZF1 ZW10 DMRT1 HOXA1 EVX1 CCIN NCBP3 CDX4 FGF6 ZNF324 PSRC1 GPX4 MYEOV HEBP1 EMP1 PPP6R3 CAPRIN1 ZBTB33 RBM6 AMN1 KANK4 OAF CLIC4 UCP3 TMEM86A DTX4 SPIN3 HFE ST8SIA2 ADAMTSL3 ZNF662 TRPM8 ZFP3 PROSER1 TBKBP1 CXCR5 CTDP1 PEX1 C8orf76 EEF2 RFX4 SCGB2A1 OR7C2 TMEM50B TRIM35 OR51I1 GLYAT FARSB MIER1 NPHS2 MAMLD1 LIG3 IL1A BRIP1 NUP98 MORC4 TNPO2 IL3 SLC2A4 UBP1 RBMXL2 GNA11 GFOD1 LRP1B CD5 YIPF2 MUC2 SCAF11 RRN3 LRFN4 ZC3H18 RND1 USP8 ILDR1 SLC75A1 PSMG2 TESK2 RORA MCM8 TSPAN6 EXPH5 TCERG1 PES1 UBA2 MCM9 SAXO6 MACIR KISS1R GLP1R PI3 TRARG1 SPATA25 PARP14 GUCY2C TAGLN3 UCK2 MYOT B3GNT3 THBS1 TNK1 TNPO3 CYP3A43 PGLYRP4 ARL17A CLDN17 MAN2B1 AS3MT CFAP298 VPS54 TMEM154 CDC37 ARL1 PDE1B GNAI3 SCAPER NOCT KAT6A C19orf33 MPHOSPH10 VPS26B ICAM1 GUCA2B KIN ZNF564 CHST3 HDAC4 LILRA3 IFT22 RFC2 SMG1 ABRACL ADM SLC9A6 OPA3 ASB12 PDSS2 SQOR ASPH DISP3 SACS NXT2 AP1B1 ACYP1 ZFP69B GJD3 FUT3 PLCB4 ARLN LEPR ARHGEF10L MBD3L1 CDK7 MUC12 PSG3 CLIC1 TNS4 CYP51A1 HMGB2 DNAJB2 LTB4R BRME1 CDH9 THAP1 VIPR1 SHD ZNF304 UFSP2 RAD54L MUC1 TMCO6 SLC39A12 BIRC2 POU6F2 NTN4 LAS1L TSPAN10 ITGA3 SH2D4B IGFBP2 GABRB3 LRRN3 CASP9 CCDC69 ATP6V1G3 CELF1 GTF2H1 ZNF875 RHAG ARMH1 KCTD1 LCP1 GLIPR1 SOCS3 CENPK SH2B1 RASGRP4 PIK3CB TULP2 C20orf204 SLC4A11 SGPP1 KCNA2 ZFHX2 MTFP1 IL13 DENND6A RSBN1 PRX CFAP65 AFAP1L1 SART3 FAM8A1 MAN1A2 ZNF816 PATZ1 TPSG1 CDH15 FCHSD2 NELL2 FNBP4 MAP4K5 CHRNA3 STXBP3 ENHO TGIF1 PLSCR1 CDK16 NAT8 GJC2 ZNF99 FANCM ASB14 KIAA1586 CCDC87 IL6ST ASNS GRM7 CDHR5 TACSTD2 AKT2 CBX4 CD300A ZNF614 PRR14 LY6D DNAI2 ESRP1 DGKZ BMP10 KCNB2 MAST1 COL8A2 TNFRSF8 GPR161 ATF7IP GABARAPL2 NRG1 XKR5 HDHD2 TLE2 TMPRSS13 TRMT61A ING1 COX6B2 JMY LUZP4 ZNF507 ZNF148 EID1 HS2ST1 ZBTB49 GAB3 SHPRH CARMIL2 EFNA2 KRT4 DUX1 CASP8AP2 SMG9 CHI3L1 NDST4 WIPI1 CDX2 ASAP1 ZNF675 NAV1 ZNF771 CPB2 YTHDC1 ANKRD22 CTTNBP2NL PHYHIPL CASK TRADD ZNF571 ZFP41 LTA ACSL3 GHRHR GRM6 POU3F2 STAU1 ZNF580 PHKA2 ZEB1 FOXD3 FAAP100 ERICH3 SERPINB1 CNPY2 RPA2 USP24 TIGD6 UBE2S SLITRK4 SPINK2 PTPN6 UBE2E3 LHB GLYR1 GUCY1A1 HDGFL3 ZNF443 SPATA6 TBC1D10C ETAA1 ALDH3B2 PIK3AP1 SLC41A1 ZC3HC1 BORCS6 PRG3 RFTN2 CEP20 HNF4A TTC28 GPR173 PLK5 HIPK1 ZNF397 POLG2 TBX1 BRI3 TBC1D15 MRAP2 TRIT1 HIGD2A KRTAP19-1 PLAUR PPWD1 FBXW7 LRTOMT LIAS CAV3 FLNA VCF2 SEMA6A KRT76 TAF7 REG3A CLASP2 TOP2B ELAVL3 F11 SLC45A2 TAF1 CTDSP2 GRPR ZNF562 ZNF512 EMSY CLDN5 AK5 ZBTB20 CHRNA4 HNRNPC ATP5F1D VPS11 DCTN1 ADGRF5 BLK ACOT7 RAB18 SLC27A5 DMWD MAGEA10 ZNF124 CHRND FAM114A2 ALDH16A1 GRHPR UBE2D1

Column: 41419_2023_5788_MOESM3_ESM.txt--Unnamed_115
Caption: on five independent GBM expression datasets for all the human TFs [33] (Supplementary Table **S2**)  Supplementary Table S2
Genes (864): TULP1 ETV6 TTC23 OVOL2 DHRS12 NIBAN1 PCNA ERI1 CENPF CNRIP1 HK2 GLCE DCAF7 RBM28 EFCC1 STH ADARB1 HNF4A ZNF398 PDCD11 PTX3 G3BP1 PSMD13 EVI5L HOXA6 ZNF275 MAN1B1 VPS37C GLRA1 PTPN11 ARAP1 UBALD1 SLC2A2 IFT172 DCST2 SH3GL1 HPN NASP HLA-B RBM5 GRK4 CEACAM3 FAM216B SMIM29 CCND2 SYNJ2BP MTFR2 FRMD1 GOSR1 TRPV4 KCTD4 MMRN1 LIPF DNMT1 EYA2 PABPC1L KLHL28 EGLN2 ITGA5 PCDH8 SKIDA1 GDAP1L1 POLR1C IQSEC3 RNF139 CXCR5 ZNF41 RPUSD1 MYO9B CDK5R2 BMX HABP2 EPS15L1 TSPAN1 AP1M2 ZBTB39 AXIN1 ZMYM5 PDS5A DLGAP4 ZNF500 CNGA1 DRD2 HS3ST1 VSX1 TPRG1L TMX3 HNRNPA3 CTDSP2 SLC39A6 PLIN4 MRPS16 REN NEUROG2 ZNF628 SERTAD2 ZNF45 SHPRH ANO6 PRSS33 CCHCR1 DIO3 USP27X SLFN12 DAZAP1 NOX5 FANCF DLX6 TCIRG1 TFAP4 INPP4A GAP43 HES2 NKRF GPR45 PLP2 TCF15 COG2 C20orf204 CHAMP1 DNAJC6 CCDC28A PLSCR2 TAF1C ZNF586 ACAP1 PHYHIPL UNC79 TRIM28 DOT1L PLA2G2A RBM43 NPAS1 DYNC1LI1 BDKRB2 PARD3 MYO1F LHX5 FBXO42 TOP3B MXD3 KBTBD12 ZNF451 GNAI3 STAM2 SORBS3 PNISR GRIA3 PGRMC2 RBM10 ROPN1 HEMK1 OSGIN2 FAM53C APOBEC2 FOXN3 HOXB3 ENG TUBB6 STRIP1 PKN2 SERPINB9 TLE1 SPATA31E1 SEC24D UBALD2 SLC9B2 SYMPK CASKIN2 ZNF568 ZNF467 SPAG9 PTPN18 B4GALT1 VN1R5 TGFBRAP1 PML PGBD3 NCAPG OR10H3 ACADVL ARK2C NR2C2AP BMP5 DDX20 OR14C36 TUB CNDP2 FPGS SRC WDR7 ZNF257 FLOT2 CACNA1D TPSD1 FUT3 ARMCX3 RBM12B KCNC2 VMA21 ZMYND8 HAND2 POLR3E MORN4 ODAD3 ERF NSF SUGP1 APAF1 SERPINB1 CRYBB1 TP63 ZNF575 GCDH REEP5 HOOK2 TSPAN10 HNRNPF PROX1 GIGYF1 PDZRN4 TRIT1 RUBCN ATOH1 ZER1 LRRC17 FOXC2 ZNF142 NFIC IFI35 GSPT2 BTRC ARFIP1 TAS2R5 DLG4 RAVER1 STIM2 ZNF490 ZNF146 CA1 PHF1 CBLN4 ILF3 SFTPD HIGD1B VEZF1 ARF5 DBI TAPT1 PARL ZNF10 HMGB1 MN1 IGDCC3 ZBTB11 NAA40 DBT HCST ZNF382 UTS2R CIRBP CD58 ZNF562 ZNF2 ZKSCAN2 INHBA KIF6 BEST2 ZNF646 KIF3A TOP1MT LPAR4 MXI1 UTRN EIF2AK1 PHOX2B MYO7B RHO CD8A CHRNA5 NEK9 ASAP3 FNDC5 ST6GALNAC6 H1-1 SCGB2A2 AHCY HS6ST3 PAPPA EEF1A1 ZBTB17 PILRB CTSG PPP4R1 NCOR2 IL26 TMC8 ZNF112 AMBP MLKL SARM1 RBMXL2 NFKBIA MLN TMEM259 SLC6A13 PDAP1 ADRA2B RAB3GAP2 MIA3 MYO1G TRPM7 GRP SPACDR KRT86 TRMT5 GP2 DCHS2 CADM2 APOA5 ASAP1 ATP2C2 EPHB1 ABO OSBPL6 SERPINB4 KRT34 TMEM97 RPE HNRNPA1 H2AP SCYL3 FBLIM1 ATOH7 ZNF469 SLC4A7 PARP2 P4HTM ODF4 LFNG PSAT1 TTC22 ESCO1 HEY2 MED26 DRD1 GPX2 DNLZ EPB41L3 SCPEP1 KANK1 THEM4 CACYBP LARGE1 ENOPH1 INTS8 TEKTL1 DAPK3 ZNF684 MMP28 NUP62 ANKRD37 ZNF157 LYPD3 TNIP1 MAGEH1 TPRA1 HCAR1 SYNC SLC22A11 NOL11 HIGD2A GAB1 IFT57 RFWD3 LRRN1 ZNF74 ZNF540 LAD1 SGCG FARP2 ARMCX1 CD244 METTL13 SLIT3 HBZ ZNF629 TEAD1 ZNF184 CCDC77 ZNF202 JOSD1 UMPS GLYAT OXSR1 ZNF785 FKTN KRT40 GJA3 ABI2 ALX4 CDHR2 RPL4 PRKAA2 DUSP12 PSG4 TNP2 TDRKH LUZP4 F2 TRIM3 CEPT1 ABL1 COL5A1 PLXNB2 PTPN9 MUC13 ZNF480 ARMC5 ZNF502 TCERG1 GATA1 FASN BSG SRSF11 WNT3A SLC34A1 POLR3B DNASE1L2 ZNF627 MUC15 NOTCH2 VSIG4 DHX30 CXCL12 NR2E3 LEFTY1 C4orf46 POGZ H1-3 SPRR1A NXPE1 MMUT ABCA3 KCNH4 LILRA1 MYF6 TAF4 CHRNB2 KPTN LRRN3 WASHC3 INSL3 PPWD1 HACD4 THNSL1 KRIT1 NUDT18 RHOXF1 PTPN6 PRDM8 ZNF526 LRP3 FAM20B CSF2 FOSL1 HAND1 ENPP5 ZNF219 TRPM2 CAST BARX2 KBTBD7 EDN2 IVD AKT2 RBBP4 NOP56 DNAJC13 ELMO3 VTI1A MCM8 ARFGEF1 PHF21B TNFAIP3 KLRG1 ZNF212 FCF1 PDK1 YTHDF3 LMAN1L CD79B CLCA4 PPDPF NCOA3 CEACAM5 MAPK7 GLG1 VMO1 KLK12 METTL8 GPR50 KLHL27 COL16A1 SECISBP2 ZNF229 ZNF117 PPARD NKX2-1 ZNF587 KAT6A PELO CROCC UBTF TMED4 ZNF696 C7orf57 ZNF551 FANCD2OS BMP2K EPN1 FRY PAX4 PRODH2 RNF4 DRAM2 STX7 SAMD9 DKKL1 ELK4 TCEAL2 CD163L1 SIRT3 VPS37A GRK1 P4HA1 ANXA5 TENT5A PCDH9 PCMTD2 EGFR CHRNE PPP2R5B KCTD6 IRF9 KRT222 WDR77 NIPSNAP3B NEK8 TOM1L1 ROCK1 TMEM41B KANSL1 TMEM64 USP39 FGF17 NCR3 GTF2A2 ADGB CRX CDC5L NLGN2 MED24 FEZ1 NELL1 ZNF524 PHF20L1 TBCE SCAPER ELFN2 BORCS6 DPYSL2 C2orf68 SOWAHA COX6B2 SASS6 AGXT PSD4 SEMA6C ERMARD HIVEP3 AKIRIN1 MNAT1 SIRT1 ARHGAP35 TNNI2 ADRB3 ZMYND11 CD7 GPN2 STON2 TCEAL9 TOX3 RASA3 TADA2B XPNPEP1 GRPEL2 PLIN1 SDE2 NSD1 LTA MOB1B ZNF776 SPPL2C BEND3 CRNKL1 IER3IP1 TIE1 GUCA1B TBP MASP2 N4BP2L2 INCENP NOX1 LNPEP ZNF440 MCRS1 MAP2K3 CRB1 ADORA3 TBC1D5 ZNF501 RRN3 IL15RA PARP6 PNMA2 KLF16 AK5 SMARCE1 ADH6 MPO TSHB MLEC ZFX RLF EBF3 RXFP3 TRO PPP1R15B MED12 ADSS1 MARK1 VWA7 EZH1 HIRA NCAPD3 NT5C3A ESR1 SLC16A9 MISP TAF4B ZNF148 MASP1 CCDC9 CCNG2 KCNIP2 RCHY1 ZNF512B NKAPD1 MAN1A2 HPF1 RNASE3 TGIF1 ACTL7A ZNF783 B3GNT3 CLDN4 KYNU ZNF30 GALNT13 EMP3 AMZ1 CEP162 ZNF253 KCNJ11 RREB1 KRT79 CCL22 USP10 MGAT1 DGCR2 COL7A1 CASP2 CCNT2 CLPTM1 LIPT1 PPP1R2C LIME1 HOGA1 CIB3 LCOR THRA DLX4 PRKD3 ATP7A NSMAF CEP78 FOXL1 AHSG PPP2R5A FSTL3 ADCY2 CBR4 CRYAA AMHR2 RBM23 ANO9 AGL CASP9 AGO2 SPDEF PHKB SCRN1 CYLD OGA TNFRSF4 GPR161 LARGE2 CPSF1 TRAF3IP3 DUSP5 SRSF6 GRAP2 CAPN15 TRMT13 HSPE1 MMD2 PXN OSTM1 KLHL2 TADA1 ALPP CHTOP SMARCD1 TBK1 WDR12 CIMIP1 RALGPS1 ZBTB7A MGAT5B COL15A1 ARID5A NAP1L1 GUCY1B1 SOCS4 CPN1 SRSF7 PSKH1 GALNT2 MAGED1 NACC1 ADAT3 TNFSF11 ZCCHC10 TMT1A PLEKHN1 ATP5PD GTF2F1 IL6R TTC21A XIAP UBE2Q1 GGA3 AGTR1 ARC SDC1 WDR81 TTC39A RAD17 JAK1 CCN6 PRKCSH USP15 S1PR4 EIF2B1 DPP3 GPM6B STAT2 OSGEPL1 ELOA C21orf58 CHRNB1 NDUFS1 CHRM1 P2RX2 MAP3K20 TCL1A BTNL2 ELF4 EEF1AKMT3 TLL2 FAM3A TSPAN9 CDCA7 ITGA2B GEMIN4 TRPV6 OR1A1 GNRH2 VCAN TMEM205 PRPSAP1 PRND DNAI2 NR0B1 MSL1 TES LRTM1 FBXO21 PMS1 HPCAL4 FKRP MEF2D CARD14 C22orf15 AGGF1 DNAJC19 FSHR CNGB3 HTN1 HES1 ATRX CNR2 ARFRP1 MAP2K7 RAB35 MEGF8 ZNF140 ARHGEF16 ANKRD34A GLT8D1 ELAVL4 ZDHHC22 SMIM7 MGA KRTAP5-9 UPK3A KLRC3 DNM3 ZNF528 FERMT3 KLHL11 PRIM1 CCL17 KCNJ1 HNF1A CDC42EP1 SV2B TRIM33 STK38L PTP4A1 SCRT1 MYT1 CUL4B TWF2 NEK1 LHX3 PTEN CLIC1 CCDC70 USP49 BMP1 LUC7L SMG9
